Source: Rummagene, which extracts columns of genes from supplementary tables. Genes are given as human symbols even where the study used another organism, and not in the table's order.

Genes (275): ADIRF, TMEM258, MT3, BCL2, UQCC5, PNPT1, S100A2, RPL37A, PRKAR2B, BBS10, FGFR1, ISG15, MRPL52, SLC13A3, PLSCR1, EDA2R, ZBP1, ATP5MF, FCN3, RSAD2, ALDH1L2, PTTG1, CCNB2, LAPTM5, IFIT5, DHX58, CXCL11, SERPINE1, IFI35, TNFSF13B, ATP5F1E, PUS10, H2AC18, TNFRSF12A, GNRH2, YIF1B, ABCD2, AGMAT, TRIM14, SUSD3, GPER1, RPS21, LAGE3, CMPK2, KRT20, SAMD9L, SLC22A16, TNFSF14, CXCL3, SP110, ELOVL7, DPM3, HERC5, DUOX2, LHX5, PARP14, SGIP1, CPEB2, SLC15A3, OAS3, TDRD7, CYP2A7, H4C3, IFIT2, DUOXA2, DYTN, NT5C3A, TXNRD3, ZNF501, APOBEC3A, CHADL, RPS14, STMN3, HERC6, VKORC1, IFIH1, DYDC1, RPL29, PHETA1, BEND6, S100A12, ZNF343, NDUFA3, KLHDC1, CCDC15, PRG4, ALG1L2, RAC3, IFIT1, IFI27, VNN2, TRANK1, ACHE, RIGI, CSF3, PPM1K, SERPINB7, SAMD9, ZNF527, IRF7, TZMP1, TFF1, COL26A1, H1-3, MX2, GBP4, GFAP, PDCD1LG2, PLK1, CXCL10, TAP1, COX7A1, VPS37D, COX8A, H4C16, CALCRL, DDX60, RPL37, NDUFA1, CENPM, PCDHB10, SCGB3A1, TRIM65, UBE2C, HROB, TFAP4, TRAM1L1, SAA4, KLK8, NUTM2A, TMEM37, DHRS2, TOR1B, IFIT3, UBE2L6, ANKRD34A, TMEM140, SLIRP, HSH2D, TRIM21, CNGA3, CFB, FIZ1, TMEM238, KCNN4, GDF9, FOSB, STAT1, COX14, ABCA13, IFI44, TMEM256, SPC24, MACROD2, CDC25C, TIMM10, COL6A6, GTF2IRD2B, CHN2, PARP12, NDUFB1, ATP5MC1, TMEM86B, TNFAIP3, OASL, TUBB2B, ROMO1, EIF1AY, ZC3HAV1L, CCL20, PHETA2, DPYD, STX10, GSDMB, CSF2, TXNDC16, SEMA3D, COCH, TMED6, ZNF724, IFNB1, TNFAIP2, IKZF3, SLC26A4, PLCXD1, HEY1, XAF1, KCP, PEX39, ZFP92, LIN37, RPS18, GMPR, AVIL, DDX60L, AAMDC, RPS29, LSM7, IFITM1, SCGB1A1, CXCL8, TMEM141, FOXN2, MT1F, HPSE2, IFI44L, RPL38, THEMIS2, PIERCE2, TBC1D8B, IFI6, PTBP2, TYMP, PARP9, SCML1, OR2I1, HAS2, CXCL5, SYCE1L, OAS2, MX1, PIN4, RPA4, GBP1, HELZ2, WARS1, ZNF678, ZNF28, TOMM7, SYT1, IDO1, MYL11, PLGLB1, EPSTI1, KLHL41, USP9Y, ABCA1, IFITM3, ALDH8A1, MT1E, MT1X, PLSCR4, ARHGAP40, RTP4, CHKB, SERPINB11, SOD2, SLC11A1, EIF2AK2, KIAA0408, HLA-F, HABP2, IFNL1, PLA2G3, CHTF18, NT5E, ZNF367, IFI27L2, MYL5, GABRQ, CIMIP2A, DGCR6L, PRPH, OAS1, LMNTD2, CHAC1, BDNF, ISG20, RPLP2, ADAMTS1, LYL1, CXCL2, SLC25A28, LAMP3, IGFL1
Column: pbio.3001158.s008.xlsx-S1_Table-Gene
Caption: (Log2FC ≥ 1.5, FDR ≤ 0.1), represented by a total of 276 unique genes (**S1 Table**)  Differentially expressed genes in SARS-CoV and SARS-CoV-2 infected hAEC cultures relative to uninfected hAEC cultures at 33°C or 37°C.(XLSX)  Click here for additional data file

Genes (67): PIN4, MRPL51, UBL5, ATP5F1E, NDUFS6, OASL, HELZ2, SNRPB, HRCT1, IFI44, UQCC5, PDCD1LG2, VKORC1, NDUFA1, UQCR10, IFIT1, IFIT3, DDX60L, ATP5ME, IFI44L, TUBA1B, TZMP1, MX2, COX6B1, UQCRB, CXCL11, NR1D1, TRIM21, GSTP1, RPS27A, SP110, IFIT2, SAMD9, RTP4, SAT1, OAS3, TMEM258, RPSA, PLEKHJ1, DDX60, TSPO, MPDU1, IFIH1, BCAP31, FAU, IFI27, RIGI, POLR2F, CXCL10, RPS29, OAS2, IFI6, TMEM179B, STAT1, CIMIP2A, POLR3C, NDUFB2, TMEM256, HERC5, CLIC1, ISG15, SAMD9L, SLC6A8, TOMM7, RPLP2, EIF2AK2, XAF1
Column: pbio.3001158.s012.xlsx-S5_Table-genes
Caption: 28 down-regulated genes, that fell into 3 distinct hierarchical gene clusters (Fig 3E and **S5 Table**)  Differentially expressed genes associated with hierarchical gene clusters 1, 2, and 3.(XLSX)  Click here for additional data file

Genes (91): OPN4, IFIT1, KCNH6, OASL, SP110, IRF7, APOBEC3D, MFAP3, ISG15, IFI35, JUN, IFITM1, TYMP, ALG1L2, NPPB, IFI6, MX1, NANOG, IMPG1, EPSTI1, STAT1, KRTAP5-7, FNDC1, CAMK1G, OTOP3, SAMD9L, PLPPR5, IFI44, MX2, ZSWIM2, HLA-F, ZPLD1, KIF1A, HERC5, MITD1, APOBEC3A, FCAMR, IFITM3, LRRN2, IFIT3, FAM237B, ATP10A, SIT1, C8B, ZNF708, PARP9, IFIT5, SLAMF8, CDR2L, IFI44L, CXCL10, RSAD2, DDX60, CCL5, UCMA, EIF2AK2, IFI27, ADAT3, OAS2, TAS1R1, CMPK2, DISP3, DDO, UNC45A, TNFSF13B, SYT16, XAF1, ERICH6, NAT2, IFIT2, GNG13, TSFM, HS3ST5, RNF213, POTEC, OAS1, HOXC9, HERC6, CYP2F1, VSIG10L, HIPK4, PDCD1LG2, HIGD1B, SYNGR3, NR1D1, DNASE1L3, C17orf75, DDX60L, OAS3, AGBL1, CYS1
Column: pbio.3001158.s011.xlsx-S4_Table-Gene
Caption: 33°C, whereas they occurred at 72 hpi for 37°C (S5E and S5F Fig and **S4 Table**)  Differentially expressed genes in SARS-CoV-2 infected hAEC cultures relative to SARS-CoV infected hAEC cultures at each temperature and time point.(XLSX)  Click here for additional data file

Genes (43): TRIM65, IFI27L2, FOSB, PEX39, RPL29, PLGLB1, ABCD2, COX14, RPS29, YIF1B, SCGB1A1, H4C3, AGMAT, TMEM256, MT3, RPL37A, NDUFA3, TMEM258, RPLP2, SCGB3A1, RPS14, RPL38, RPS18, NDUFB1, USP9Y, PLSCR4, PRKAR2B, TZMP1, UQCC5, ZNF724, COX7A1, KIAA0408, RPL37, PIN4, ELOVL7, AAMDC, TMEM238, KLK8, ADIRF, MYL5, DPM3, LSM7, COX8A
Column: pbio.3001158.s009.xlsx-S2_Table-SARS_CoV_33_C_SARS_CoV_2_33_C
Caption: SARS-CoV infection at 33°C were mostly related to chemokine signaling pathways (Fig 3B and **S2 Table**)  Overlap among differentially expressed genes identified in SARS-CoV and SARS-CoV-2 -infected hAEC cultures at either 33°C or 37°C.(XLSX)  Click here for additional data file

Genes (45): CXCL10, MX2, HELZ2, PLSCR1, GBP4, STAT1, TAP1, OASL, IFIH1, ISG15, IFIT2, XAF1, OAS1, EPSTI1, SAMD9, ISG20, IFNL1, CMPK2, TYMP, OAS3, SAMD9L, IFIT5, OAS2, HERC5, HSH2D, IFIT3, IFI44, RIGI, RTP4, CXCL11, RSAD2, IFI35, IFI6, IFITM1, IFI44L, DDX60, SP110, MX1, DDX60L, TNFSF13B, HERC6, PARP14, IRF7, IFIT1, LAMP3
Column: pbio.3001158.s009.xlsx-S2_Table-SARS_CoV_2_33_C_SARS_CoV_2_37_C

Genes (80): ABCA1, COCH, CHAC1, SAA4, ANKRD34A, SERPINB7, CNGA3, H2AC18, FCN3, CCNB2, S100A2, CHADL, MT1E, HPSE2, HABP2, HAS2, CFB, GABRQ, ZNF28, CIMIP2A, PTBP2, CYP2A7, CSF3, CDC25C, PLK1, DGCR6L, BBS10, TNFAIP3, OR2I1, CCL20, PCDHB10, DPYD, ACHE, SERPINB11, VKORC1, CXCL5, CXCL8, BEND6, VNN2, MT1F, ABCA13, TOMM7, CXCL2, TMED6, HROB, SLC26A4, TNFRSF12A, CSF2, DHRS2, PRPH, STX10, COL6A6, TNFSF14, GPER1, ARHGAP40, FGFR1, SOD2, TMEM141, PHETA2, TMEM37, PHETA1, CXCL3, MACROD2, ALDH1L2, ROMO1, SLC11A1, TBC1D8B, KCNN4, TNFAIP2, KLHL41, ATP5F1E, ZFP92, ZNF678, LYL1, COL26A1, IKZF3, KCP, RPA4, SCML1, TFAP4
Column: pbio.3001158.s009.xlsx-S2_Table-SARS_CoV_33_C

Genes (70): GDF9, ZBP1, SYT1, H4C16, TDRD7, PTTG1, VPS37D, H1-3, TIMM10, CHTF18, MRPL52, LAGE3, SERPINE1, ZNF343, EDA2R, KLHDC1, TMEM86B, MT1X, LAPTM5, PIERCE2, ZNF527, PUS10, TXNRD3, ZNF367, GTF2IRD2B, TRANK1, FIZ1, NT5E, TFF1, SLC22A16, ADAMTS1, IGFL1, ATP5MF, LIN37, FOXN2, TUBB2B, S100A12, CALCRL, GFAP, ATP5MC1, CENPM, BCL2, IFNB1, PLCXD1, STMN3, AVIL, SLC13A3, BDNF, RPS21, ALG1L2, CPEB2, NDUFA1, LMNTD2, SYCE1L, ALDH8A1, SLIRP, UBE2C, TRAM1L1, GNRH2, CHKB, ZC3HAV1L, LHX5, MYL11, PRG4, NUTM2A, ZNF501, CCDC15, RAC3, PLA2G3, TXNDC16
Column: pbio.3001158.s009.xlsx-S2_Table-SARS_CoV_2_33_C

Genes (32): DUOXA2, KRT20, SUSD3, PARP9, IFI27, DYDC1, GBP1, IFITM3, TMEM140, TOR1B, TRIM21, PNPT1, DYTN, SEMA3D, UBE2L6, SLC25A28, PARP12, SLC15A3, HLA-F, PDCD1LG2, EIF2AK2, APOBEC3A, SPC24, TRIM14, GSDMB, HEY1, DHX58, THEMIS2, PPM1K, NT5C3A, GMPR, WARS1
Column: pbio.3001158.s009.xlsx-S2_Table-SARS_CoV_2_37_C

Genes (400): ATP5PO, RPL10, S100A8, IFI44L, NDUFA6, BST1, CNIH3, RPL29, NDUFA1, TIMM13, ATP5MC1, ZNF621, YIF1B, UHRF2, RPSA, ZBTB11, MED11, DLL1, ARHGAP40, HERC5, ZNF626, ERI3, GPR157, IFIH1, LCK, PML, IFIT1, RPS27A, USP43, TNFRSF12A, FAM237B, NDUFB11, TAS1R1, HS3ST5, FAM209B, TIMM10, NDUFS5, SEC24A, ATOX1, FNDC1, UQCRB, B4GALT7, PUSL1, SLC27A4, TMEM64, ATP6V1E2, PIK3C2A, NT5C3A, ATP5MJ, B9D2, TMSB10, LAG3, SLC61A1, FOSB, SOD2, FRMD6, MICOS13, LRFN1, FCAMR, NANOG, IFIT2, IFI27L2, DNASE1L3, MARS2, SERTAD1, KRT8, SRSF9, GDF9, MYD88, NPPB, IDO1, RNASEH2C, DRGX, ZDHHC12, SNF8, ATP5MF, MRPL11, USP25, OASL, LENG9, PARP14, RSAD2, SPAAR, SPINK1, ALKBH7, DCTN2, FAAP100, PLPPR5, FNIP1, GINS2, TXNDC17, NUDT22, MRPS21, NUP54, ADISSP, NELFB, CCDC124, C8B, PTGES2, ELK4, GBP4, RTP4, XPOT, NAA38, SAP30, TOR1B, RPS11, UROS, RPL27, EIF2AK2, AGBL1, GTPBP2, NEK3, SLC6A4, RBX1, TNNC1, MCRIP1, IFI27L1, S100A13, UQCR10, ATP5F1E, SHOC2, MICAL1, CREBL2, ROMO1, GET3, TMEM53, KIF1A, ZNF658, NYNRIN, RPL23, HDDC3, IFITM1, HLA-F, IMPG1, PIN4, STARD4, GSTP1, PPP4R2, BEND7, LARGE2, MEGF11, APRT, COX6B1, BCL2L2, RBL2, ADGRA3, TRANK1, MYL5, ZNF454, SLURP2, TENT5A, CAPG, PDCD1LG2, ATP5ME, ALG1L2, KLHL9, RPL30, H1-2, TMA7, SIT1, NEK7, ZBTB44, UGCG, SCML1, SHFL, RHEB, OPN4, IFI35, CMPK2, GPHRB, THUMPD2, WWTR1, JMJD8, RPS6KA3, RPS29, MASP1, ISCU, EPSTI1, RNF181, CXCL2, MATCAP2, DUOXA2, SLC6A8, ZSWIM2, ZNF16, RNF215, PARP10, SDF2L1, EMC9, CCDC14, HIPK4, BPNT1, TESK1, IFI6, ETFB, RPS19, RRP1, OAS2, TIGD5, MT3, NDUFB7, RAD54L, HIGD1B, RPS15A, LSM10, TCEA2, UTP6, CGAS, PLSCR1, VKORC1, EIF2AK3, TRIM21, STEEP1, ATE1, FUOM, IL4I1, FZD3, TMEM258, KCNH6, CXCL11, SLAMF8, SYNGR1, SPHK2, NFKB2, CSDC2, GSDMB, EEF1D, MORC2, RPL37A, PNCK, C19orf12, POLR2F, RPS25, MPDU1, COX8A, TIMP1, PLXNA2, TOMM7, APOBEC3A, H1-3, ERN2, RPL31, ZNRD2, NHP2, ZBTB41, S100A4, COG6, CAAP1, HYAL2, BLOC1S1, LAD1, PARP9, RPS18, JMJD4, THEMIS2, ZNF18, ADAM15, TEC, TBX19, S100A6, CFB, GBP1, ZPLD1, MRPL51, ZNF345, KRT31, GNG13, SEPTIN3, POLR2J, AZU1, WARS1, SLC35A5, PAFAH1B3, APOBEC3D, DEPDC1, GSAP, PMVK, TMEFF2, PLSCR2, B3GNT4, CAMK1G, HS3ST3B1, AASDHPPT, TMEM238, RPS13, RPL36AL, SVEP1, EBP, H4C16, WDR7, SP110, EVI2A, HOXC9, HIF3A, TZMP1, LSM7, KHDC4, SNRPF, RASA2, CORT, RPLP1, LAMP3, MRPL52, KRTAP5-7, PLEKHJ1, IFIT3, ABCB1, NRBP2, TSFM, C1orf167, RPL35, OAS1, ABCA1, DDX60, SAMD9, TSC22D2, PPP1R15A, SUMF1, MZT2B, PNPT1, PPM1K, NR1D1, OTOP3, UQCC5, H2AC18, RELB, UCMA, LSM2, PBXIP1, SYT16, PCDHA10, SERF2, TTBK1, NAT2, ANAPC11, SAMD9L, LRRN2, RPLP2, BCL2L2-PABPN1, ZNF28, RMDN2, COX7B, CCDC57, ATP13A3, TUBG1, PCMTD2, PEX39, PALM2AKAP2, OAS3, POTEC, IFI44, NDUFV3, HRCT1, TRIM65, STAT1, XAF1, ING4, OTUD5, DUSP1, SP100, FAU, HSH2D, H2AC25, H1-8, HERC6, DHX58, TMEM250, DDX60L, GPX3, METTL26, RPL34, NDUFA3, MX1, NDUFS6, ARL2, ELP6, CYS1, TMEM256, ERICH6, RIGI, PGM2, C6orf47, TAP1, CCNI2, HELZ2, RIMS2, UBL5, FAM91A1, ANKDD1A, IFIT5, ISG15, VPS72, RPL35A, IFI27, DOLPP1, CXCL10, RNPEPL1, DPM3, MX2
Column: pbio.3001158.s010.xlsx-S3_Table-Gene
Caption: hpi for 33°C, representing 226 of the 401 unique genes identified (S5A–S5D Fig and **S3 Table**)  Differentially expressed genes in SARS-CoV and SARS-CoV-2 infected hAEC cultures relative to their corresponding uninfected samples at each temperature and time point.(XLSX)  Click here for additional data file

Paper: PMC8032198
